Source: Rummagene, which extracts columns of genes from supplementary tables. Genes are given as human symbols even where the study used another organism, and not in the table's order.

Genes (13): DYSF, DES, CRYAB, LMNA, VCP, MYOT, TCAP, CAVIN1, CAPN3, CAV3, EMD, LAMA2, DMD
Column: 2044-5040-1-24.nxml--Gene_s
Caption: effective in guiding genetic analysis in many, but not all, types of MDs (Table **3**)  Primary and secondary protein abnormalities in muscular dystrophiesDMDEMDMYOTLMNACAV3CAPN3DYSFSGCG SGCASGCBSGCDTCAPFKRP POMT1 FKTN POMT2 POMGnT1 LARGELAMA2COL6A1 COL6A2 COL6A3PTRFDESCRYABVCP

Paper: PMC3156647
